Paper: PMC6510952
Gene lists read by software from the paper's tables and supplementary files (Rummagene). Names were converted to human gene symbols, whatever the organism studied; row order is not kept.

Column: main.nxml--Factorial_points
Caption: of 16 formulations tested in the 23 composite central factorial design are shown in **Table 1**  Optimization study results of EGCG/AA NPs by 23 central composite factorial designCoded levelF1F2F3F4F5F6F7F8Axial pointsF9F10F11F12F13F14Central pointsF15F16
Genes (10): ATP5PF, F11, F10, F12, F3, F7, F2, F5, F9, F8
